Gene lists read by software from the paper's tables and supplementary files (Rummagene). Names were converted to human gene symbols, whatever the organism studied; row order is not kept.

Genes (2235): AARS1, AARS2, ABAT, ABCA12, ABCA5, ABCB1, ABCB10, ABCB4, ABCC1, ABHD17C, ABHD2, ABHD5, ABI3BP, ABR, ABRAXAS1, ABTB2, ACACB, ACAD8, ACBD7, ACE, ACHE, ACKR3, ACP5, ACSF2, ACSL6, ACSM3, ACSM4, ACTL6B, ACTL8, ACTN2, ACVR1B, ACVR2B, ACVRL1, ADA2, ADAM23, ADAM32, ADAMTS1, ADAMTS13, ADAMTS15, ADAMTS16, ADAMTS17, ADAMTS19, ADAMTS2, ADAMTS4, ADAMTS7, ADAMTS9, ADAMTSL2, ADAMTSL3, ADARB2, ADCK2, ADCY1, ADCY6, ADCYAP1, ADD2, ADD3, ADGRA2, ADGRG1, ADGRG2, ADGRG5, ADGRL3, ADI1, ADM, ADM2, ADORA1, ADORA2A, ADPRHL1, ADRA2A, ADRB2, AEBP1, AFAP1, AFAP1L1, AGA, AGAP1, AGAP2, AGAP4, AGL, AGMAT, AGPAT2, AGT, AHNAK, AIFM3, AIG1, AJUBA, AK7, AKAIN1, AKAP12, AKAP3, AKR1C1, AKR1C2, AKR1C3, AKR1C4, AKR1E2, AKR7A3, ALCAM, ALDH1L1, ALK, ALS2CL, AMACR, AMER3, AMH, AMHR2, AMN, AMOT, AMOTL2, AMPD3, ANGPT2, ANGPTL2, ANK3, ANKEF1, ANKMY1, ANPEP, ANTXR1, AOX1, AP1M2, AP3B2, APBA1, APLN, APLNR, APOBEC3B, APOBEC3G, APOL2, AQP2, AQP5, AQP6, ARG2, ARHGAP10, ARHGAP18, ARHGAP21, ARHGAP24, ARHGAP32, ARHGAP36, ARHGAP8, ARHGDIB, ARHGEF10L, ARHGEF17, ARHGEF19, ARHGEF2, ARHGEF25, ARHGEF3, ARHGEF4, ARHGEF6, ARID3B, ARL15, ARL4C, ARMC12, ARMC6, ARNT2, ARRDC2, ARRDC3, ARSD, ARSJ, ART4, ARV1, ASAP2, ASAP3, ASCL1, ASPDH, ASPHD2, ATF3, ATF5, ATG16L2, ATL3, ATOSB, ATP1B1, ATP2B3, ATP2B4, ATP6V1G2, ATP9A, ATPSCKMT, AUNIP, AXIN2, AXL, AZGP1, B3GALT2, B3GALT5, B3GAT1, B3GAT3, B3GLCT, B3GNT5, B3GNT7, B4GALNT3, B4GALT6, BAALC, BACH1, BACH2, BAIAP2, BATF3, BBS12, BCAS1, BCHE, BCL2L10, BCL2L11, BCL2L12, BCL2L14, BCL6, BCL6B, BCL7A, BCORL1, BDH1, BDH2, BDKRB2, BEGAIN, BEND4, BGN, BHLHE40, BLK, BMERB1, BMF, BMP7, BMP8B, BMPR1B, BMX, BOC, BOK, BOLA2, BRCC3, BRME1, BRSK2, BSG, BST2, BTBD1, BTBD17, BTBD19, BTBD6, BTG3, BTN2A2, BTN3A3, C11orf87, C12orf60, C14orf39, C16orf86, C1QL1, C1QTNF5, C1R, C1orf226, C21orf91, C2CD2, C2CD4A, C3orf18, C5, C6orf120, C6orf132, C7, C8orf82, C9orf85, CA10, CA12, CA9, CAAP1, CABP1, CABP7, CABYR, CACFD1, CACHD1, CACNA1C, CACNA1G, CACNA2D2, CACNG2, CACNG4, CACNG5, CADM1, CADM2, CALCRL, CALHM6, CALML4, CALY, CAMK2A, CAMK2N1, CAPS2, CARMIL1, CARS2, CASKIN1, CASP10, CASP4, CASP6, CASTOR1, CASTOR2, CASZ1, CBFA2T2, CBLB, CBR3, CCBE1, CCDC102B, CCDC149, CCDC15, CCDC180, CCDC181, CCDC183, CCDC184, CCDC3, CCDC33, CCDC71L, CCDC81, CCDC88C, CCND1, CCNG2, CCSAP, CCSER1, CD101, CD200, CD200R1, CD226, CD276, CD4, CD40, CD44, CD55, CD58, CD68, CD72, CD74, CD79B, CD9, CD99, CDC14A, CDC14B, CDC42EP1, CDC50A, CDCA7L, CDH10, CDH11, CDH12, CDH7, CDHR3, CDK10, CDK6, CDK9, CDKAL1, CDKN2A, CDKN2B, CDKN2C, CDNF, CDRT4, CEMIP2, CENPK, CENPO, CEP170B, CERS1, CERS3, CERT1, CFAP300, CFAP46, CFAP65, CFAP77, CFH, CGB2, CGN, CGNL1, CHAC1, CHAC2, CHADL, CHAMP1, CHAT, CHGB, CHMP5, CHODL, CHRM1, CHRM2, CHRM3, CHRNA2, CHST1, CHST11, CHST15, CHST2, CHST7, CHST8, CISD1, CKAP2L, CLCN3, CLCN4, CLCN5, CLCNKA, CLDND1, CLEC4A, CLGN, CLIP3, CLMB, CLMN, CLMP, CLSTN3, CLVS1, CLXN, CMBL, CMC4, CMKLR1, CMKLR2, CMPK2, CMTM3, CMTM4, CMTM7, CMTM8, CNGB1, CNIH2, CNKSR3, CNN3, CNNM1, CNTN2, CNTN4, CNTNAP2, CNTNAP3, CNTNAP5, COBLL1, COCH, COL13A1, COL19A1, COL1A1, COL21A1, COL27A1, COL2A1, COL6A6, COLEC12, COLQ, COPZ2, CORO2B, CORO6, COTL1, COX17, COX4I2, CPE, CPEB1, CPED1, CPLX1, CPNE4, CPNE7, CPOX, CPT1C, CPVL, CRABP1, CRABP2, CRACR2A, CRB2, CREG1, CRH, CRISPLD1, CRISPLD2, CRMP1, CRYAB, CRYBA2, CRYGD, CRYL1, CSAD, CSRP1, CSRP2, CTDSPL, CTSH, CTSK, CX3CL1, CXADR, CXCL12, CXCR4, CXXC4, CXorf38, CYB561, CYB561D2, CYB5R2, CYBB, CYFIP2, CYP27A1, CYP4V2, CYP7B1, CYRIB, CYSLTR2, DAB2IP, DACH1, DAGLA, DBH, DBNDD2, DCAF10, DCHS1, DCLK1, DCN, DCP1B, DDHD2, DDIT4, DDO, DDR1, DDX25, DDX31, DEF8, DEFB1, DENND2A, DEPDC1, DEPTOR, DERA, DGKB, DGKG, DGKH, DGKI, DGKK, DHRS2, DIP2A, DIPK1B, DIPK2A, DKK1, DKK3, DLG2, DLGAP4, DLK1, DLL3, DMD, DMTN, DNAH10, DNAI1, DNAJA4, DNAJB5, DNAJB8, DNAJC18, DNAJC22, DNAJC6, DNALI1, DNASE1L3, DOC2B, DOCK1, DOCK11, DOCK4, DOCK5, DOCK9, DOK1, DOK4, DOP1B, DPF3, DPP6, DPT, DPYS, DPYSL3, DRC1, DRC5, DRD2, DRGX, DSC3, DSE, DTNA, DTWD2, DTX1, DTX3L, DTX4, DUS2, DUSP10, DUSP19, DUSP22, DYNC1I1, DYNC2H1, DYNLT3, DYRK4, E2F2, EBF1, EBF4, ECI2, ECM1, EDIL3, EEIG2, EFCAB10, EFHC2, EFNA3, EFNB2, EGFL7, EGFLAM, EHBP1L1, ELAPOR1, ELAPOR2, ELAVL2, ELAVL4, ELF1, ELFN1, ELMO1, ELN, EMILIN1, EML1, EMP1, EMP2, EMP3, ENC1, ENOX1, ENOX2, ENPP2, ENTPD3, EPAS1, EPB41L1, EPB41L3, EPB41L4B, EPB41L5, EPCAM, EPHA2, EPHA6, EPHB1, EPHB2, EPHX1, ERBB4, ERC1, ERRFI1, ERVMER34-1, ESAM, ESYT3, ETNK2, ETS2, ETV1, EVA1B, EVA1C, EVI5L, EVPL, EXD3, EXOC6B, EXPH5, EYA4, EZR, F10, F3, F8A1, FAAH, FABP6, FAIM, FAIM2, FAM107B, FAM110D, FAM114A1, FAM117A, FAM124A, FAM124B, FAM13C, FAM149A, FAM163B, FAM169A, FAM171A1, FAM181B, FAM221A, FAM227A, FAM228B, FAM229B, FAM234B, FAM47E, FAM50B, FAM78A, FAM78B, FAM81A, FAM89A, FAR2, FAT1, FAT3, FAT4, FAXDC2, FBLN1, FBLN2, FBN1, FBXL13, FBXL7, FBXO10, FBXO32, FBXO36, FBXO4, FCHO1, FCHSD1, FCN2, FCSK, FEM1A, FES, FEV, FFAR2, FGD1, FGD4, FGD5, FGF1, FGF11, FGF13, FGF19, FGF2, FGFBP3, FGFR1, FGFR1OP2, FGFR4, FGFRL1, FGL1, FHAD1, FHIP2B, FHIT, FHL2, FIGN, FILIP1L, FKBP1B, FLNB, FLNC, FLRT2, FLRT3, FLT1, FLT4, FMN2, FMNL1, FMNL2, FMOD, FN1, FNDC10, FNDC5, FOXC1, FOXD1, FOXD4, FOXL1, FOXN4, FOXO4, FRAS1, FREM1, FRMD4A, FRMD4B, FRZB, FSD1, FSHR, FSTL1, FSTL4, FUCA1, FUT9, FXYD5, FYCO1, FZD1, FZD7, GAB2, GAB3, GABARAPL1, GABRA1, GABRA4, GABRB1, GABRG2, GABRQ, GAD1, GADD45A, GADD45G, GAL3ST3, GALC, GALK1, GALNT10, GALNT13, GALNT16, GALNT18, GALNT6, GALNT7, GALNTL6, GALR1, GALT, GARIN1A, GATA2, GBA2, GBE1, GBGT1, GBP2, GCA, GCH1, GDF15, GDNF, GEM, GEMIN8, GFAP, GFOD1, GFRA2, GFRA3, GFUS, GHDC, GJC3, GJD2, GKAP1, GLB1L2, GLDC, GLDN, GLIPR2, GLIS3, GLRX2, GMDS, GNA11, GNAI1, GNAQ, GNB3, GNG11, GNG3, GNPTAB, GOLGA2, GOLGA7B, GOLGA8B, GOLT1B, GPC1, GPC2, GPC3, GPC5, GPD1L, GPD2, GPM6B, GPR107, GPR137B, GPR155, GPR156, GPR160, GPR161, GPR171, GPR22, GPR37, GPR85, GPRC5B, GPRC5C, GPRIN2, GPT2, GREB1, GRIA2, GRIA4, GRIK3, GRIK5, GRIN1, GRM7, GSDMB, GSDMD, GSE1, GSN, GUCA1A, GUCY1B1, GXYLT2, H1-0, H2AJ, H2BC3, H3C11, H3C3, H4C13, H4C16, HACD2, HAND1, HAND2, HAPLN1, HAPLN3, HBQ1, HCN1, HCN2, HDIP1, HEATR4, HEG1, HELB, HEMK2, HERPUD1, HES6, HES7, HEY1, HGF, HID1, HIF3A, HIGD1C, HIPK2, HIVEP2, HIVEP3, HK2, HLF, HMBOX1, HMCN2, HMGCLL1, HOGA1, HOMER1, HOXA3, HOXA5, HOXA6, HOXC11, HOXC13, HOXD11, HOXD4, HPDL, HRK, HS3ST3A1, HS3ST5, HS6ST3, HSBP1L1, HSD17B14, HSD17B3, HSPA1A, HSPA2, HSPB8, HSPG2, HTN1, HTN3, HTR1E, HTR2B, HTR3A, HTR3B, HTRA1, HVCN1, HYAL3, HYCC1, HYKK, HYLS1, IAH1, ICAM2, ID1, IER3, IFI16, IFI30, IFI35, IFT74, IGDCC4, IGF2, IGF2BP1, IGFBP3, IGFBP4, IGFBP5, IGFBP7, IGFBPL1, IGLON5, IGSF1, IGSF9, IGSF9B, IKBKE, IKZF2, IL10RA, IL12A, IL13RA2, IL17RD, IL1R1, IL20RA, IL2RB, IL34, IL6R, IMPA2, INAFM1, INHA, INHBA, INKA2, INPP5J, INSM1, INSR, IPMK, IQGAP1, IQGAP3, IQSEC2, IQSEC3, IRAG1, IRF5, IRF9, IRX6, ISG15, ISL2, IST1, ISYNA1, ITGA1, ITGA11, ITGA2B, ITGA3, ITGA5, ITGA6, ITGB3, ITIH4, ITPR3, ITPRIPL2, JADE2, JAG2, JAK2, JAKMIP1, JAKMIP3, JAM2, JAZF1, JDP2, JPH3, KALRN, KANK2, KATNAL1, KATNAL2, KAZN, KCNA2, KCNA3, KCNC3, KCNC4, KCND3, KCNG1, KCNG3, KCNH1, KCNH2, KCNH5, KCNJ12, KCNJ14, KCNJ8, KCNK1, KCNK10, KCNK12, KCNK3, KCNK7, KCNMB3, KCNN4, KCNQ2, KCNQ5, KCNT1, KCNV2, KCTD1, KCTD12, KDM4C, KDM5B, KEAP1, KHK, KIAA0040, KIAA0825, KICS2, KIF1A, KIF27, KIF3C, KIF4A, KIRREL1, KIRREL2, KLF10, KLF11, KLHDC8A, KLHL35, KLHL4, KLHL5, KRAS, KRCC1, KREMEN1, KREMEN2, KRT19, KRT32, KRT8, KYAT1, L3MBTL1, L3MBTL3, L3MBTL4, LACC1, LAG3, LAMA4, LANCL2, LAPTM5, LARGE1, LARGE2, LARP6, LBH, LCA5, LCAT, LCN1, LCN6, LCP1, LDAF1, LDB3, LDHAL6A, LDLRAD4, LDOC1, LEF1, LEPROT, LGR6, LHFPL2, LHX9, LIMA1, LIMD2, LIN7A, LINGO2, LINGO4, LINS1, LITAF, LIX1, LLGL2, LMBR1L, LMCD1, LMLN, LMO2, LMO3, LNP1, LNPEP, LONRF2, LOX, LOXL1, LOXL3, LPAR1, LPAR3, LPIN3, LPP, LRFN2, LRIG1, LRIG3, LRP1, LRP12, LRP4, LRP6, LRRC17, LRRC23, LRRC32, LRRC4B, LRRC4C, LRRC58, LRRC7, LRRC75B, LRRIQ1, LRRN2, LRRTM1, LSMEM1, LSR, LTB4R, LTBP1, LTBP2, LTBP4, LTBR, LUM, LURAP1L, LYL1, LYN, LYNX1, LYST, LZTFL1, LZTS3, MACF1, MACROD1, MACROD2, MACROH2A2, MAD2L2, MAFF, MAGEA2, MAGEA2B, MAGED4, MAGED4B, MAGI1, MAMDC4, MAML2, MAN1A1, MAN2B2, MAOA, MAP1B, MAP1LC3A, MAP3K10, MAP3K9, MAP4K1, MAP6, MAP7, MAP9, MAPK10, MAPK15, MAPKAPK2, MAPRE2, MARCHF10, MASP2, MAST4, MATN2, MBNL3, MC4R, MCAM, MCF2L2, MCHR1, MCTP1, MCTP2, MCUB, MDH1B, MDK, ME1, MECOM, MED12L, MED21, MEF2A, MEGF11, MEGF6, MEIS2, MELTF, MERTK, MEST, METRNL, MFAP2, MFAP3L, MFAP4, MFGE8, MFNG, MGARP, MGAT3, MGLL, MGP, MGST2, MICAL1, MICAL2, MICALL2, MICB, MIPOL1, MITF, MKNK2, MKRN3, MLKL, MLLT3, MMP14, MMP17, MMP2, MMP24, MMP9, MNS1, MNX1, MOB1B, MOCS1, MORC4, MPDZ, MPZ, MPZL3, MRAP2, MRC2, MRGPRE, MSH5, MSI1, MSMO1, MSRB2, MSX1, MSX2, MT1X, MT2A, MTA1, MTHFSD, MTM1, MTMR12, MTMR7, MTMR8, MTSS1, MVD, MYB, MYBL1, MYCL, MYEOV, MYLK3, MYO10, MYO18A, MYO3B, MYO6, MYO7A, MYOM2, MYORG, MYOT, MYOZ3, MYRIP, MZF1, N4BP2L1, NAALAD2, NABP1, NACC2, NADK2, NAP1L3, NAV1, NBPF3, NCAM2, NCAPD3, NCOA1, NCR3LG1, NCS1, NDC80, NDN, NDP, NDRG4, NECTIN2, NECTIN3, NEFH, NEGR1, NEK1, NEK6, NELL1, NELL2, NES, NET1, NEURL2, NFASC, NFATC2IP, NFIA, NFIL3, NFKBIE, NGFR, NHERF1, NHSL3, NID2, NINJ2, NINL, NKX2-5, NKX3-1, NKX6-1, NLN, NLRC5, NLRP1, NMB, NME2, NMI, NMNAT1, NMRAL1, NMRK1, NMT2, NMU, NNT, NOA1, NOB1, NOS1AP, NOS3, NOTCH1, NOTCH2, NOTCH3, NOTUM, NOVA1, NPAS4, NPEPL1, NPFF, NPPA, NPR1, NPR2, NPTX2, NPTXR, NPY2R, NR2F1, NR4A1, NRARP, NRCAM, NRG3, NRGN, NRIP1, NRL, NRN1, NRP1, NRP2, NRROS, NRSN1, NRXN1, NRXN2, NSG1, NSMF, NT5E, NTRK1, NTRK3, NUAK1, NUAK2, NUDT11, NUDT19, NUDT2, NUDT7, NUPR1, NXN, NXPH1, NXPH2, NYAP1, OAF, ODAM, ODF2L, OGDHL, OLFM2, OLFML2A, OLFML2B, OLFML3, OPRM1, ORAI3, OSCP1, OSTF1, OTOF, OXCT1, OXGR1, OXR1, P4HA1, PAAF1, PABIR2, PABPC4L, PACS1, PACSIN3, PAK1, PAK3, PALD1, PALLD, PAN2, PAQR8, PARP11, PARP8, PARP9, PARVA, PARVB, PATJ, PBLD, PBX1, PBXIP1, PCDH10, PCDH18, PCDH9, PCDHA1, PCDHA5, PCDHAC1, PCDHAC2, PCDHB10, PCDHB11, PCDHB12, PCDHB13, PCDHB15, PCDHB8, PCDHGA1, PCDHGA2, PCDHGA3, PCGF5, PCNX2, PCOLCE, PCSK1, PCSK6, PCYT1B, PDE11A, PDE1C, PDE4C, PDE5A, PDE7B, PDE8A, PDE9A, PDGFA, PDGFD, PDGFRA, PDGFRB, PDGFRL, PDK1, PDLIM1, PDLIM3, PDLIM4, PDLIM5, PDLIM7, PDP2, PDZD2, PDZRN3, PEG10, PEG3, PELI2, PELO, PER3, PEX11B, PEX39, PEX5L, PFKFB2, PFKP, PFN2, PFN4, PGBD5, PGGHG, PGLS, PGPEP1, PHACTR2, PHC1, PHF21B, PHF7, PHLDA1, PHLDA3, PHLDB3, PIANP, PIEZO1, PIK3CB, PIRT, PITPNM2, PITX1, PKHD1, PKP2, PLA2G15, PLA2G6, PLAAT3, PLAU, PLBD1, PLCB4, PLCD1, PLCD3, PLCL1, PLCL2, PLCXD2, PLD1, PLD5, PLEKHA7, PLEKHF1, PLEKHH1, PLIN3, PLK2, PLP2, PLPP6, PLPPR4, PLPPR5, PLS3, PLSCR1, PLXDC2, PLXNA2, PLXNA4, PLXNB1, PM20D1, PMEPA1, PMFBP1, PMP22, PMVK, PNCK, PNMA2, PNMA8B, PNPLA3, PODXL, POGLUT3, POLN, POLR3G, POMGNT2, POMT1, POP1, POPDC1, POU3F3, POU4F1, PPARA, PPARD, PPARGC1A, PPFIBP1, PPFIBP2, PPL, PPM1E, PPM1L, PPP1R16B, PPP1R3B, PPP1R3C, PPP1R3E, PPP1R3F, PPP2R2C, PRADC1, PRAME, PRCP, PRDM1, PRDM11, PRDM8, PRELID2, PRICKLE2, PRKAA1, PRKACA, PRKAR1B, PRLHR, PROCR, PROKR1, PROX1, PRPF40B, PRR16, PRR22, PRR29, PRR5, PRR5L, PRSS12, PRSS8, PRTG, PSAT1, PSMB8, PTCHD1, PTGER3, PTGES, PTGES3L-AARSD1, PTGFRN, PTGR1, PTGR3, PTGS1, PTK2, PTK7, PTMS, PTN, PTPN20, PTPN21, PTPN6, PTPRE, PTPRF, PTPRJ, PTPRK, PTPRM, PTPRN2, PTPRO, PTPRU, PTRHD1, PURG, PXDN, PYDC2, PYGM, PYGO1, QPCT, RAB11FIP5, RAB20, RAB31, RAB33A, RAB37, RAB38, RAB39B, RAB3IP, RABEP2, RAC2, RAC3, RAD1, RAD52, RADIL, RAI14, RALGDS, RAPGEF2, RAPGEF4, RARRES1, RASA4, RASAL2, RASD2, RASL11B, RASSF3, RASSF5, RASSF7, RASSF8, RAVER2, RB1CC1, RBM3, RBP1, RBPMS, RBPMS2, RD3, RDM1, REC8, RECK, RECQL5, REEP1, RELL1, RENBP, REPS1, RERG, REST, RETREG1, RFC3, RFLNA, RFLNB, RFTN1, RFX3, RGL1, RGMA, RGP1, RGS17, RGS3, RGS5, RGS8, RHBDD1, RHBDL3, RHOF, RIBC2, RIC1, RIDA, RIMKLB, RIMS1, RIMS2, RIMS4, RIOX2, RIPOR3, RNASEH2A, RNF112, RNF122, RNF150, RNF175, RNF217, RNF32, RNF6, ROM1, RPH3A, RPL12, RPL13, RPL24, RPL34, RPL35, RPL7A, RPP40, RPS3, RPS3A, RPS6KA1, RPS6KA2, RPS6KA4, RRAGC, RSAD2, RTKN2, RTL1, RTN4R, RUFY3, RUSF1, RYR2, S100A3, S1PR1, S1PR2, S1PR3, SAC3D1, SALL4, SAMD10, SAMD13, SAMSN1, SARDH, SATB1, SATB2, SBK1, SCAI, SCARA3, SCARF2, SCG2, SCG5, SCGN, SCHIP1, SCML4, SCN1A, SCN2A, SCN3A, SCN4A, SCN4B, SCN5A, SCP2, SCPEP1, SCRT2, SCUBE1, SCUBE2, SDC1, SDC2, SDC4, SDK1, SDK2, SEC24D, SELENBP1, SELENOM, SEMA4D, SEMA4G, SEMA5B, SEMA6A, SEMA6D, SEMA7A, SEPHS2, SEPSECS, SERAC1, SERGEF, SERPINE1, SERPINE2, SERPINF1, SESN2, SESTD1, SETBP1, SEZ6L, SGF29, SGIP1, SGK1, SH2B2, SH2D2A, SH2D3C, SH2D5, SH2D6, SH3BGRL2, SH3BGRL3, SH3BP1, SH3BP4, SH3GLB2, SH3KBP1, SH3RF3, SHANK1, SHC2, SHC4, SHD, SHISA3, SHLD3, SHROOM3, SIAE, SIMC1, SINHCAF, SIPA1L2, SIRPA, SIRT4, SIX2, SIX3, SIX4, SKA1, SKA3, SKIL, SLA, SLC12A7, SLC16A14, SLC16A9, SLC18A3, SLC1A3, SLC1A4, SLC22A17, SLC25A27, SLC25A29, SLC25A42, SLC25A53, SLC26A11, SLC27A3, SLC27A6, SLC29A4, SLC2A13, SLC32A1, SLC35C1, SLC35D3, SLC35F2, SLC38A11, SLC39A4, SLC40A1, SLC43A2, SLC44A1, SLC45A1, SLC4A3, SLC5A2, SLC5A3, SLC60A1, SLC66A2, SLC67A1, SLC6A15, SLC6A17, SLC6A19, SLC6A2, SLC7A11, SLC7A14, SLC7A2, SLC7A4, SLC7A5, SLC8A1, SLC8A2, SLC9A5, SLC9A7, SLCO3A1, SLCO5A1, SLIT1, SLIT3, SLITRK1, SLITRK5, SLITRK6, SMARCA1, SMCO4, SMIM1, SMIM15, SMIM18, SMO, SMPD3, SMTNL2, SMYD3, SNAI1, SNAI2, SNAP25, SNAP91, SNCA, SNCB, SNCG, SNED1, SNRK, SNX21, SNX22, SNX32, SOAT1, SOCS2, SOCS3, SORCS2, SOSTDC1, SOWAHA, SOWAHC, SOX13, SOX18, SOX4, SOX5, SOX6, SP110, SPACA9, SPAG4, SPARC, SPARCL1, SPART, SPATA18, SPATA20, SPATA46, SPATA6, SPATC1L, SPATS1, SPC24, SPECC1, SPHK1, SPOCK1, SPOCK2, SPOCK3, SPOPL, SPRED1, SPRYD7, SPSB2, SPSB4, SQOR, SRC, SRPK3, SRPX, SRRM4, SRSF12, SSTR2, SSTR5, SSUH2, SSX2IP, ST18, ST3GAL1, ST3GAL6, ST6GAL1, ST6GALNAC5, ST8SIA1, ST8SIA2, STAB1, STAC2, STAP2, STAR, STARD10, STARD13, STARD4, STAT4, STEAP3, STIM2, STK17B, STK32C, STK38L, STMN2, STMN4, STOML1, STON1, STPG1, STRAP, STRIP2, STX1B, STXBP1, SUB1, SULT1C4, SULT4A1, SUMO4, SUV39H1, SYCP2L, SYN2, SYNDIG1, SYNE2, SYNGR3, SYNGR4, SYNM, SYT13, SYT15, SYT16, SYT17, SYT2, SYTL5, TAC3, TAF1C, TAF1D, TAF9, TAGLN3, TAMALIN, TANC1, TAP1, TAP2, TAS2R13, TAS2R19, TAS2R20, TAS2R30, TBC1D1, TBC1D30, TBC1D32, TBX18, TCAF1, TCEANC, TCF19, TCTA, TEAD2, TEAD3, TEK, TEX15, TEX9, TFAP2B, TFB1M, TFG, TFRC, TGFB1, TGFB3, TGIF2, TGIF2-RAB5IF, TGM2, TH, THBS2, THEM4, THEM6, THEMIS2, THNSL2, THYN1, TIFA, TIGD4, TIGD7, TIMP2, TIMP3, TLCD1, TLCD4, TLL2, TLR4, TM4SF1, TM4SF4, TM7SF3, TMBIM4, TMC6, TMC8, TMEFF1, TMEFF2, TMEM117, TMEM119, TMEM123, TMEM130, TMEM132E, TMEM150C, TMEM151B, TMEM169, TMEM170A, TMEM178A, TMEM18, TMEM182, TMEM204, TMEM220, TMEM229A, TMEM229B, TMEM231, TMEM232, TMEM240, TMEM255A, TMEM273, TMEM38A, TMEM45B, TMEM51, TMEM59L, TMEM63C, TMEM80, TMEM88, TMIGD2, TMSB15A, TMT1A, TMTC1, TMTC2, TNC, TNF, TNFAIP2, TNFAIP3, TNFRSF12A, TNFRSF1A, TNFRSF1B, TNFRSF25, TNFRSF9, TNFSF13, TNFSF4, TNNI3, TNNT2, TNS2, TOX, TOX2, TOX3, TP53I13, TP53I3, TP53TG3, TP53TG3B, TP53TG3C, TP53TG3D, TPM2, TPPP3, TPRG1, TPST2, TRAF6, TRIB1, TRIM21, TRIM23, TRIM28, TRIM29, TRIM36, TRIM38, TRIM44, TRIM55, TRIM59, TRIM61, TRIM67, TRIM71, TRIP13, TRMT10B, TRMT2B, TRO, TRPM3, TRPM6, TRPM8, TRPS1, TSC1, TSHZ3, TSPAN11, TSPAN13, TSPAN15, TSPAN18, TSPAN32, TSPAN33, TSPAN4, TSPAN5, TSPAN6, TSPAN7, TSPAN9, TSPOAP1, TTBK1, TTC12, TTC39A, TTC9B, TUBA4A, TUBB4A, TULP3, TUSC1, TUT7, TVP23A, TVP23C, TVP23C-CDRT4, TWIST1, TXNIP, TXNL4A, TXNL4B, TYSND1, UBE2E2, UBE2QL1, UBL3, UGP2, UHRF2, ULBP2, ULK2, UNC13D, UNC5B, UNC93B1, USP18, USP2, USP35, VAMP2, VAMP5, VANGL1, VANGL2, VASH2, VAV2, VCAN, VEGFD, VILL, VIM, VIP, VLDLR, VPS13A, VPS26B, VPS36, VPS37D, VSIG2, VSTM2A, VSTM2L, VSTM4, VSX1, VTCN1, VWA1, VWDE, VWF, WASF3, WDR19, WDR59, WDR86, WDR91, WIPF1, WIPI1, WNT10B, WNT11, WNT3, WNT5B, WNT6, WSCD2, WWC1, WWC2, XK, XKR5, XYLT2, YOD1, YPEL1, YPEL2, ZACN, ZBED3, ZBTB5, ZBTB7C, ZBTB8A, ZC2HC1C, ZCCHC2, ZDBF2, ZDHHC11, ZDHHC22, ZFP2, ZFP28, ZFP36, ZFPM1, ZHX2, ZIC1, ZIK1, ZMAT4, ZNF100, ZNF135, ZNF136, ZNF177, ZNF180, ZNF19, ZNF208, ZNF232, ZNF239, ZNF256, ZNF257, ZNF266, ZNF28, ZNF285, ZNF329, ZNF334, ZNF347, ZNF385A, ZNF415, ZNF418, ZNF43, ZNF442, ZNF449, ZNF454, ZNF470, ZNF480, ZNF492, ZNF516, ZNF518B, ZNF519, ZNF528, ZNF530, ZNF536, ZNF540, ZNF556, ZNF558, ZNF559, ZNF560, ZNF563, ZNF568, ZNF569, ZNF578, ZNF582, ZNF583, ZNF599, ZNF600, ZNF606, ZNF610, ZNF611, ZNF614, ZNF618, ZNF626, ZNF66, ZNF665, ZNF676, ZNF681, ZNF682, ZNF697, ZNF70, ZNF704, ZNF716, ZNF724, ZNF726, ZNF727, ZNF728, ZNF729, ZNF732, ZNF738, ZNF747, ZNF75A, ZNF783, ZNF793, ZNF829, ZNF85, ZNF850, ZNF853, ZNF879, ZNF880, ZNF891, ZNF90, ZNF99, ZNG1F, ZP3, ZSCAN23, ZSCAN31, ZSWIM6
Column: 42003_2021_2958_MOESM3_ESM.xlsx-DE_in_Cells-Gene_name
Caption: Transcriptomic analyses of SK-N-Be2c-Control and –sgTWIST**1**  Supplementary Data 1

Paper: PMC8755726 (part 2 of 5)
